Paper: PMC7383885
Source: Rummagene, which extracts columns of genes from supplementary tables. Genes are given as human symbols even where the study used another organism, and not in the table's order.

Column: JIMD-43-819-s004.xlsx-Sheet1-Unnamed_2
Caption: mutated genes is provided in Table 1, and specific mutations are presented in Table **S1**  Table S1 List of mutation  Click here for additional data file
Genes (26): BCAP31 BOLA3 COQ4 COX15 DNM1L ECHS1 GTPBP3 HSD17B10 MT-ATP6 MT-ND1 MT-ND3 MT-ND4 MT-ND5 MT-ND6 NARS2 NDUFA1 NDUFAF6 NDUFS4 NDUFS6 NDUFS7 NDUFV2 PDHA1 SCO2 SLC19A3 SURF1 UQCRC2
